Paper: PMC13711903
Gene lists read by software from the paper's tables and supplementary files (Rummagene). Names were converted to human gene symbols, whatever the organism studied; row order is not kept.

Column: 12014_2026_9626_MOESM4_ESM.pdf-0-Unnamed_0; 12014_2026_9626_MOESM4_ESM.pdf-0-Unnamed_6; 12014_2026_9626_MOESM4_ESM.pdf-0-Unnamed_7; 12014_2026_9626_MOESM10_ESM.docx-0-Protein
Genes (7): AHCY, FABP5, FAH, MDH2, PSMA1, QDPR, YWHAZ

Column: 12014_2026_9626_MOESM4_ESM.pdf-0-Unnamed_8
Genes (6): AHCY, FABP5, FAH, MDH2, QDPR, YWHAZ

Column: 12014_2026_9626_MOESM6_ESM.docx-0-Gene
Genes (54): ABAT, ABHD14B, ACAA2, ACAT1, ACO2, ACTN1, ACTN4, ADH5, AHCY, AKR1A1, ALDH1A1, ALDH2, ALDOB, AMDHD1, ARG1, BHMT, BHMT2, CTH, CYB5A, DCXR, DDT, FABP1, FABP5, FAH, FH, FSCN1, GBE1, GLOD4, HAAO, HAGH, HCLS1, HPD, HSPE1, IDH1, LAP3, MDH2, MPST, NNMT, OTC, PCBD1, PEBP1, PRDX1, PSMA1, PSMA4, PSMA6, PSMB6, QDPR, SOD1, SOD2, SOD3, SORD, TALDO1, UGP2, YWHAZ

Column: 12014_2026_9626_MOESM8_ESM.xlsx-PRM_inflammation_coverage-Gene_name
Genes (44): ABAT, ACAA2, ACAT1, ACO2, ACTN4, ADH5, AHCY, AKR1A1, ALDOB, AMDHD1, BHMT, BHMT2, CTH, CYB5A, DCXR, DDT, FABP1, FABP5, FAH, FH, FSCN1, GBE1, GLOD4, HAAO, HPD, HSPE1, LAP3, MDH2, MPST, NNMT, OTC, PCBD1, PEBP1, PSMA1, PSMA4, PSMA6, PSMB6, QDPR, SOD1, SOD2, SOD3, TALDO1, UGP2, YWHAZ

Column: 12014_2026_9626_MOESM8_ESM.xlsx-Sensitivity_removed_inflammatio-Gene_name; 12014_2026_9626_MOESM9_ESM.xlsx-Removed_inflammation_proteins-Gene_name; 12014_2026_9626_MOESM9_ESM.xlsx-Gene_list_for_enrichment-Gene_symbols_for_GO_KEGG_enrichment_input
Genes (81): ACLY, ACSL1, ADGRL2, AOC1, AP1G1, ARPC1A, ATP6V1A, ATP6V1C2, BCAT2, BIN1, BPIFB1, BSG, CAND1, CCDC80, CD27, CPNE3, CSF1, CUL4A, CYFIP1, DNASE1L1, DSC2, EHD1, EIF4G1, EMILIN1, EPRS1, FKBP5, FNTA, GAA, GRB2, HCLS1, HNRNPF, HSPB1, HSPD1, HSPH1, IFI35, ILF2, INHBC, IQGAP1, ISG15, KDR, KHSRP, LAMC1, LILRB1, LILRB2, MAVS, MTHFD1, NAA25, NUCB2, NUCLEOLIN, PADI4, PAFAH1B1, PAK2, PLEC, PPM1F, PPP1CC, PPP3CA, PRKACA, PRKAR1A, PRKAR2A, PSMC1, PSMC4, RAB10, RAB14, RACK1, RBMX, RNASE2, SAE1, SERPINB6, SIRPA, SNX27, SNX3, SPON1, SPP1, SPTAN1, SYNCRIP, TGFBR2, TNFRSF1B, TPSB2, UBQLN1, VPS26B, VPS35

Column: 12014_2026_9626_MOESM9_ESM.xlsx-PRM_candidates-Gene_name
Genes (48): ACLY, ACSL1, AOC1, ARPC1A, ATP6V1A, BPIFB1, BSG, CAND1, CSF1, DSC2, EHD1, EIF4G1, FKBP5, FNTA, GAA, GRB2, HCLS1, HNRNPF, HSPB1, HSPD1, HSPH1, ILF2, INHBC, IQGAP1, KDR, LAMC1, LILRB2, MAVS, MTHFD1, NUCB2, NUCLEOLIN, PAFAH1B1, PAK2, PLEC, PPP3CA, PRKAR2A, PSMC4, RAB14, RACK1, RNASE2, SERPINB6, SNX3, SPON1, SPP1, SPTAN1, SYNCRIP, VPS26B, VPS35
